Gene lists read by software from the paper's tables and supplementary files (Rummagene). Names were converted to human gene symbols, whatever the organism studied; row order is not kept.

Genes (2182): AAMDC, ABAT, ABCA10, ABCA12, ABCA2, ABCA8, ABCB1, ABCC1, ABCC3, ABCC8, ABCG2, ABHD11, ABLIM2, ACAA1, ACADS, ACAT1, ACE2, ACKR2, ACKR4, ACOT11, ACOT8, ACOX1, ACOX2, ACOXL, ACP3, ACSF2, ACSL1, ACSL4, ACSM2A, ACSM3, ACSS2, ACVR2A, ACY1, ADA, ADA2, ADAM12, ADAM19, ADAM32, ADAM8, ADAM9, ADAMDEC1, ADAMTS12, ADAMTS13, ADAMTS14, ADAMTS2, ADAMTS4, ADAMTS5, ADAMTS9, ADAMTSL1, ADAP1, ADARB1, ADCY6, ADGRA3, ADGRE1, ADGRE2, ADGRE3, ADGRF1, ADGRF5, ADGRG3, ADGRG5, ADGRG6, ADGRG7, ADGRL4, ADH1C, ADHFE1, ADIRF, ADM, ADM2, ADORA1, ADORA3, ADPRH, ADPRHL1, ADRA2A, AFAP1L1, AGO2, AGPAT2, AGPAT4, AGT, AGXT, AHCYL2, AIFM3, AIM2, AJM1, AJUBA, AK1, AK5, AKAP1, AKAP19, AKAP7, AKIRIN2, AKR1B10, AKR1C2, ALDH1A1, ALDH1A2, ALDH1L1, ALDH1L2, ALDH3A1, ALDOB, ALKAL2, ALKBH7, ALOX15, ALOX5, ALOX5AP, ALPI, ALPK3, ALPL, AMACR, AMN, AMOT, AMOTL2, AMT, AMY2B, ANGPT2, ANGPTL1, ANGPTL2, ANGPTL4, ANK1, ANK3, ANKDD1B, ANKRD22, ANKRD9, ANLN, ANO5, ANO7, ANP32E, ANPEP, ANXA1, ANXA13, ANXA4, ANXA5, AOC1, AP1M2, AP3B2, AP3S2, APBA1, APBA2, APBB1IP, APCDD1, APH1B, APIP, APLNR, APOBEC1, APOBEC3A, APOBEC3B, APOBEC3G, APOBEC3H, APOL1, APOL2, APOL3, APOL6, APPL2, AQP11, AQP7, AQP8, AQP9, ARFGAP3, ARHGAP23, ARHGAP25, ARHGAP30, ARHGAP42, ARHGAP44, ARHGAP8, ARHGDIB, ARHGEF10L, ARHGEF15, ARHGEF26, ARID3A, ARID5A, ARL14, ARL4D, ART3, ASAP1, ASAP3, ASB13, ASPA, ASPG, ASPH, ASPHD2, ASPM, ASRGL1, ASS1, ATG4D, ATP13A4, ATP23, ATP2C2, ATP5F1D, ATP6V1C2, ATP6V1E2, AUNIP, AUTS2, AVPI1, AZGP1, B3GALT1, B3GNT7, B3GNT8, B4GALNT4, B9D1, BACE2, BAD, BAIAP2L2, BAIAP3, BAMBI, BASP1, BATF, BATF2, BATF3, BCAT2, BCL2A1, BCL3, BCL6, BCL6B, BDH1, BEAN1, BEND5, BEST2, BEST4, BEX1, BGN, BHLHA15, BHLHE22, BHLHE40, BICD1, BICDL2, BIRC3, BLCAP, BLVRA, BMAL2, BMP3, BNIP3, BNIP3L, BNIP5, BRINP3, BTK, BTN3A1, BTN3A3, BTNL3, BTNL8, BUB1, C11orf52, C11orf86, C16orf89, C17orf107, C19orf33, C19orf38, C1R, C1S, C1orf210, C1orf216, C1orf226, C1orf53, C1orf54, C2, C2CD4A, C2CD4B, C2orf72, C4A, C4B, C4BPA, C4BPB, C5AR1, C6orf136, C8orf33, C9orf152, CA1, CA12, CA2, CA7, CA8, CA9, CACNA1A, CACNA2D2, CACNB3, CADM1, CALCRL, CALHM6, CALU, CAMK1D, CAMK2N1, CAPN13, CAPN9, CAPS, CAPS2, CARD16, CARD6, CARHSP1, CASP1, CASP10, CASP4, CASP5, CASS4, CATSPER2, CATSPERB, CATSPERG, CBLC, CBLN2, CBR3, CBX2, CCDC17, CCDC183, CCDC24, CCDC3, CCDC69, CCDC71L, CCDC88B, CCDC9B, CCL11, CCL13, CCL15, CCL17, CCL18, CCL2, CCL20, CCL22, CCL23, CCL24, CCL28, CCL3, CCL4, CCN4, CCNJL, CCNO, CCR1, CCR10, CCR2, CCR3, CCR5, CD163L1, CD180, CD1B, CD2, CD226, CD27, CD274, CD28, CD300A, CD300C, CD300E, CD300LB, CD300LF, CD34, CD38, CD3D, CD40, CD44, CD53, CD55, CD68, CD70, CD74, CD79A, CD80, CD82, CD86, CD9, CD93, CDC14A, CDC25B, CDC42EP2, CDC6, CDCA2, CDH11, CDH3, CDH5, CDHR1, CDHR3, CDHR5, CDK18, CDK20, CDKN2B, CDR2L, CDX1, CDX2, CDYL2, CEACAM19, CEACAM21, CEACAM3, CEACAM4, CEACAM5, CEACAM6, CEBPB, CELF3, CEMIP, CENPA, CENPV, CEP112, CEP126, CEP128, CEP19, CEP55, CERCAM, CES2, CETP, CFAP20DC, CFAP91, CFB, CFC1, CFD, CFDP1, CFI, CFP, CFTR, CGAS, CGREF1, CHAC1, CHAD, CHCHD10, CHDH, CHGA, CHGB, CHI3L1, CHI3L2, CHKA, CHN2, CHODL, CHP2, CHPF, CHPT1, CHRDL2, CHRM3, CHRNA3, CHRNA7, CHST11, CHST12, CHST15, CHST2, CHST3, CHST6, CHSY1, CIBAR2, CIITA, CIMAP1B, CIP2A, CIPC, CISD3, CKB, CKLF, CLC, CLCN2, CLCN4, CLDN1, CLDN12, CLDN14, CLDN15, CLDN2, CLDN23, CLDN3, CLDN8, CLEC12A, CLEC14A, CLEC1A, CLEC4A, CLEC4D, CLEC4E, CLEC5A, CLEC7A, CLYBL, CMBL, CMKLR1, CMTM2, CMTM4, CMTM7, CNFN, CNGA1, CNIH2, CNKSR3, CNN2, CNNM2, CNNM4, CNTD1, CNTN3, CNTNAP2, COBL, COG1, COL12A1, COL18A1, COL1A1, COL1A2, COL23A1, COL4A1, COL4A2, COL4A6, COL5A2, COL5A3, COL6A3, COL7A1, CORO1A, COX4I1, COX4I2, COX5B, COX6B2, COX6C, COXFA4L2, CPA6, CPNE5, CPT1A, CPT2, CPXM1, CPZ, CR1, CRABP2, CRACR2B, CREB3L2, CRELD2, CRIP1, CRIP2, CRTAM, CRYAB, CRYBA2, CRYBG2, CRYGS, CSF2, CSF2RB, CSF3, CSF3R, CSGALNACT1, CSGALNACT2, CSRP2, CST3, CST7, CSTA, CTDSPL, CTH, CTHRC1, CTLA4, CTSB, CTSC, CTSH, CTSK, CTSL, CTSV, CTTNBP2, CTXN1, CWH43, CXCL1, CXCL10, CXCL11, CXCL17, CXCL2, CXCL3, CXCL5, CXCL6, CXCL8, CXCL9, CXCR1, CXCR2, CXCR3, CXCR6, CYBB, CYP27A1, CYP27B1, CYP2B6, CYP2D6, CYP2J2, CYP2R1, CYP2S1, CYP2W1, CYP4F12, CYP4X1, CYP7B1, CYRIA, CYS1, CYSLTR2, CYTH4, CYTIP, CYYR1, D2HGDH, DAPP1, DBNDD1, DDAH2, DDC, DDIAS, DDIT4, DDTL, DECR2, DEFA5, DEFA6, DEFB1, DEFB4A, DEFB4B, DEGS2, DEPDC7, DERL3, DGKQ, DHRS1, DHRS11, DHRS4L2, DHRS9, DIAPH3, DIPK2B, DISP2, DLGAP5, DLL4, DMBT1, DNAI4, DNAJB9, DNAJC10, DNAJC5B, DNASE1, DNM3, DOC2A, DOC2B, DOCK4, DOCK8, DOK2, DOK3, DPEP1, DPP10, DPP4, DPY19L1, DQX1, DRAM1, DRC10, DRC12, DSG3, DTX3L, DTX4, DUOX2, DUOXA1, DUOXA2, DUSP10, DUSP14, DUSP4, DUSP5, DUSP7, DYRK3, DYSF, EAF2, EBI3, ECH1, ECHDC2, ECI1, ECSCR, ECT2, EDEM1, EDIL3, EDN3, EDNRA, EFCAB5, EFNA1, EFNA2, EGFL6, EGFL8, EGLN3, EHD3, EID3, EIF4EBP3, ELK3, ELL2, ELL3, ELMO1, ELMO3, ELOVL5, ENDOD1, ENG, ENHO, ENKUR, ENPP2, ENPP6, ENTPD1, ENTPD2, ENTPD3, ENTPD5, ENTPD7, ENTPD8, ENTREP1, ENTREP2, EPB41L4B, EPHA10, EPHX1, EPHX2, EPHX3, EPN3, EPOP, EPS8L2, EPS8L3, EPSTI1, ERBB2, ERBB3, ERCC6L, ERFE, ERG, ERICH5, ERLEC1, ERLN, ERN2, ERO1A, ERP27, ERRFI1, ESCO2, ESPN, ESRP1, ETFDH, ETHE1, ETV7, EVA1A, EVI2B, EVPL, EXPH5, F13A1, F2R, F2RL2, F3, FAAH, FABP1, FABP5, FADS1, FADS2, FAIM2, FAM151A, FAM161B, FAM162A, FAM167B, FAM20A, FAM229A, FAM25G, FAM3B, FAM47E, FAM47E-STBD1, FAP, FASLG, FASTKD1, FAXDC2, FBXO16, FBXO6, FCAR, FCER1A, FCER1G, FCGR1A, FCGR2A, FCGR3A, FCGR3B, FCGRT, FCHSD2, FCN1, FCN3, FCRL5, FEV, FEZ1, FFAR2, FGD2, FGF10, FGFR2, FGFR3, FGR, FHIP1B, FHL2, FHL3, FHL5, FIBIN, FICD, FILIP1L, FJX1, FKBP11, FKBP5, FLI1, FLNB, FMNL1, FMO3, FMO5, FNDC3B, FNDC4, FOSL1, FOXD2, FOXP3, FOXQ1, FOXS1, FPR1, FPR2, FRMD1, FRZB, FSCN1, FSIP1, FSTL1, FTH1, FUT2, FUT8, FXYD1, FXYD3, FYB1, FZD5, G0S2, GABRP, GAL, GAL3ST1, GAL3ST4, GALNT12, GALNT14, GALNT2, GAREM2, GATA6, GBP1, GBP2, GBP4, GBP5, GCA, GCG, GCLM, GCNT2, GDF15, GDPD2, GFPT2, GFRA2, GFRA3, GGT6, GGT7, GHR, GIMAP1-GIMAP5, GIMAP2, GIMAP4, GIMAP6, GIMAP7, GIMAP8, GIPC1, GIPC2, GJA4, GJA5, GJB1, GJC1, GK, GLB1L2, GLCCI1, GLDN, GLOD5, GLP2R, GLRA2, GLRX, GLT1D1, GLTP, GLUL, GLYATL1, GMDS, GMFG, GMPR, GNA15, GNG13, GNG4, GNGT2, GNLY, GNRH1, GOLT1A, GP2, GPA33, GPC2, GPD1L, GPR132, GPR141, GPR160, GPR176, GPR25, GPR39, GPR4, GPR65, GPR84, GPR85, GPRC5B, GPRIN1, GPRIN2, GPSM3, GPT2, GPX7, GPX8, GRB7, GREM1, GRHL1, GRHL3, GRIN3A, GRINA, GRK3, GRK5, GRM8, GRTP1, GSTA1, GSTM5, GSTO2, GUCA2A, GUCA2B, GUCY1A1, GUCY1B1, GUCY2C, GZMA, GZMB, GZMH, H2AC8, H2BC9, H3C10, HAAO, HAPLN3, HAVCR1, HCAR2, HCAR3, HCK, HCLS1, HEG1, HELZ2, HEPACAM2, HES1, HES2, HGF, HIF1A, HIF3A, HIGD1A, HK2, HK3, HKDC1, HLA-DMA, HLA-DRA, HLA-F, HLX, HM13, HMGA2, HMGCS2, HNF1A, HNF1B, HNF4A, HOPX, HOXA13, HOXA2, HOXA3, HOXA5, HOXB13, HOXB5, HOXB9, HOXD1, HOXD4, HP, HPCA, HPDL, HPSE, HPX, HR, HRH2, HSBP1L1, HSD11B1, HSD11B2, HSD17B2, HSPA13, HSPA5, HSPA6, HSPB1, HTRA3, HYOU1, ICAM1, ICOS, IDO1, IFFO2, IFI16, IFI30, IFI6, IFIT2, IFIT3, IFIT5, IFITM1, IFITM2, IFITM3, IFNAR2, IFNG, IGDCC4, IGF2BP2, IGF2BP3, IGFBP3, IGFBP5, IGFBP7, IGFLR1, IGLL5, IGSF6, IGSF8, IGSF9, IHH, IKBIP, IL11, IL11RA, IL12RB1, IL12RB2, IL13RA2, IL15RA, IL17A, IL17D, IL17RB, IL17RE, IL18R1, IL18RAP, IL19, IL1A, IL1B, IL1R1, IL1R2, IL1RN, IL21, IL21R, IL22, IL23A, IL26, IL27RA, IL2RA, IL2RB, IL33, IL33R, IL4I1, IL5RA, IL6, ILDR1, IMPA2, IMPDH1, INAVA, INHBA, INHBB, INPP4B, INPP5J, INSC, INSIG1, INSM1, INTS6L, IP6K2, IQCN, IRAK2, IRAK3, IRF1, IRF4, IRF9, ISG15, ISG20, ISL1, ISX, ITGA11, ITGA2, ITGA5, ITGA8, ITGAX, ITGB2, ITGB6, ITLN2, ITPKA, ITPRID1, ITPRIPL1, JAK2, JAK3, JCAD, JCHAIN, JSRP1, KBTBD11, KCNA3, KCND3, KCNG1, KCNJ10, KCNJ15, KCNJ8, KCNK5, KCNN3, KCP, KDELR3, KDR, KIF12, KIF14, KIF18A, KIF20A, KIF21B, KIF22, KIF26A, KIF5C, KIFC3, KIT, KLC4, KLF4, KLF5, KLHDC7B, KLHDC9, KLHL13, KLHL29, KLHL5, KLK1, KLK10, KLK11, KLK12, KLK15, KLK3, KLK4, KMO, KRT17, KRT6A, KRT6B, KRT7, KRT80, KRTAP13-2, KRTCAP3, KYNU, L1TD1, LAG3, LAIR2, LAMA1, LAMC2, LAMP3, LAMP5, LAMTOR4, LAP3, LATS2, LAX1, LAYN, LBH, LCN12, LCN15, LCN2, LCP1, LCP2, LDB2, LDHA, LDHD, LDLRAD3, LEAP2, LFNG, LGALS2, LGALS4, LGI2, LGI4, LGMN, LGR6, LHFPL6, LHX6, LILRA1, LILRA2, LILRA5, LILRA6, LILRB1, LILRB2, LILRB3, LILRB4, LILRB5, LIMK1, LIN7A, LIPG, LIPM, LLGL2, LMAN1, LMCD1, LMO2, LMTK1, LOXL2, LPAR3, LPCAT1, LPGAT1, LPIN1, LPIN3, LPL, LRG1, LRP8, LRRC19, LRRC25, LRRC31, LRRC32, LRRC75A, LRRC75B, LRRC8C, LRRK2, LRRN2, LSAMP, LST1, LTBP2, LTBP4, LTK, LUM, LY6D, LY6E, LY96, LYN, LYPD1, LYPD5, LYPD8, LYZ, MAB21L4, MACROD1, MAD2L2, MADCAM1, MAGI2, MAGIX, MAMDC2, MAMDC4, MANF, MAOA, MAP1LC3A, MAP3K8, MAP9, MAPK11, MAPRE3, MARVELD3, MAST2, MATCAP2, MATN2, MB, MCAM, MCEMP1, MCOLN2, MCOLN3, MCRIP2, MCTP1, MCUB, MDFI, ME1, ME3, MEDAG, MEFV, MEI1, MEOX1, MEP1A, MESP1, MFAP2, MFSD2A, MGAM, MGAT4B, MGP, MIER3, MIPOL1, MIXL1, MLC1, MLF1, MLKL, MLXIPL, MME, MMEL1, MMP1, MMP10, MMP12, MMP14, MMP19, MMP25, MMP28, MMP3, MMP7, MMP9, MMRN1, MNDA, MNX1, MOCOS, MOCS1, MOGAT2, MOGAT3, MPND, MPST, MPZ, MR1, MRAP2, MRAS, MRM1, MROH7, MS4A12, MS4A8, MSC, MSN, MT-CO1, MT-CO3, MT-ND3, MT1A, MT1E, MT1F, MT1G, MT1H, MT1M, MT1X, MT3, MTCL1, MTHFD1L, MTHFD2, MTMR11, MTNR1A, MUC12, MUC5AC, MUC5B, MUTYH, MX2, MXRA5, MYBL2, MYBPC1, MYEOV, MYL5, MYO1A, MYO1B, MYO1D, MYO1F, MYZAP, MZB1, NAAA, NAALADL1, NABP1, NAGS, NAMPT, NAT2, NBPF1, NCBP2AS2, NCCRP1, NCF1, NCF2, NCKAP1L, NCOA7, NCS1, NDRG2, NDUFB9, NDUFV1, NECAB3, NEDD4L, NEK3, NEU4, NEURL1, NEURL1B, NEUROD1, NFAM1, NFATC1, NFE2, NFKBIZ, NGEF, NHEJ1, NHERF4, NHSL1, NIBAN1, NID1, NIPAL1, NKG7, NLRC4, NMNAT3, NMT2, NNMT, NOD2, NOS2, NOTCH3, NOVA1, NOXA1, NPNT, NPY, NPY1R, NR1I2, NR2F1, NR5A2, NR6A1, NRARP, NRG4, NRROS, NT5DC2, NT5DC3, NTRK2, NUCB2, NUDT13, NUDT6, NUGGC, NUP210, NUPR2, NVL, NXPE3, NXPE4, OAF, OAS2, OAS3, OCEL1, OGN, OLFM2, OLFM4, OLFML2B, OLR1, OMP, OPHN1, OPLAH, ORAI2, OSBPL3, OSCAR, OSM, OSMR, OSR1, OTOP2, OTUB2, OVOL1, OVOL2, OXER1, P2RY1, P2RY13, P2RY6, P2RY8, PACC1, PADI2, PADI4, PALM2AKAP2, PALMD, PANX1, PAQR5, PARP14, PARP9, PARVB, PBLD, PCBP3, PCCA, PCDH17, PCDH19, PCED1B, PCK1, PCK2, PCLAF, PCNX1, PCOLCE, PCSK1, PCSK1N, PCSK4, PCSK9, PDCD1, PDCD1LG2, PDCD4, PDE4B, PDIA4, PDK1, PDK2, PDPN, PDSS1, PDXP, PDZK1, PDZK1IP1, PEA15, PECAM1, PEG10, PERM1, PEX11A, PEX26, PF4, PFKFB3, PGAP3, PGF, PGLYRP1, PGM3, PHGDH, PHGR1, PHLDA1, PHLDB1, PHLDB3, PHLPP2, PHOSPHO1, PHTF1, PHYH, PI3, PIERCE1, PIF1, PIGZ, PIK3AP1, PIK3CD, PIK3R3, PIK3R5, PIM2, PIM3, PITPNC1, PIWIL2, PKDCC, PKHD1L1, PKIB, PLA1A, PLA2G10, PLA2G12B, PLA2G2A, PLA2G3, PLA2G7, PLA2R1, PLAC8, PLAC9, PLAU, PLAUR, PLCD1, PLCD3, PLCE1, PLCG2, PLCH2, PLEK, PLEKHF1, PLEKHG2, PLEKHG3, PLEKHG6, PLEKHH1, PLEKHJ1, PLEKHN1, PLEKHO1, PLEKHO2, PLEKHS1, PLLP, PLN, PLP1, PLSCR1, PLXNA1, PLXNA2, PMAIP1, PMEPA1, PML, PMM1, PNKD, PNOC, PNPLA7, POLE, POLR2H, POLRMT, PON3, POU2AF1, PPARG, PPARGC1A, PPARGC1B, PPBP, PPFIA3, PPFIBP2, PPP1R16A, PPP1R16B, PPP1R18, PPP1R1B, PPP1R36, PPP2R3A, PRAC1, PRAC2, PRAG1, PRAP1, PRDM1, PRDX4, PRDX6, PRF1, PRKCB, PRLR, PROC, PRODH, PROK2, PROS1, PRPH, PRR15, PRR16, PRRT1, PRRX1, PRRX2, PRSS2, PRSS22, PRSS3, PRSS36, PSAT1, PSMB9, PSTPIP2, PTAFR, PTGDR, PTGDS, PTGER1, PTGES, PTGFR, PTGIR, PTGS2, PTN, PTP4A3, PTPN3, PTPN7, PTPRC, PTPRF, PTPRN, PWWP2B, PXDN, PXMP2, PYCR1, PYHIN1, PYY, QTRT1, RAB17, RAB29, RAB31, RAB38, RAB39B, RAB3B, RAB40B, RAB40C, RAB8B, RAC2, RAMP2, RAMP3, RAP1GAP, RAPGEFL1, RASA4B, RASD1, RASGEF1B, RASGRP1, RASGRP4, RASSF10, RASSF5, RAVER2, RBBP8NL, RBM24, RBP2, RBP4, RBPMS, RCN3, RDH5, REEP2, REG1A, REG1B, REG3A, REG4, RELT, REP15, RETSAT, RFLNA, RFLNB, RGCC, RGL4, RGMB, RGS11, RGS16, RGS18, RGS19, RGS5, RHBDF2, RHBDL1, RHEBL1, RHOH, RHOQ, RHOU, RILPL2, RIMBP2, RIMKLA, RIMS3, RIPK2, RIPK4, RIPOR2, RIPOR3, RMDN2, RNASE1, RNASE2, RND1, RNF112, RNF128, RNF145, RNF152, RNF183, RNF213, RNF223, RNF24, ROBO1, ROBO4, ROGDI, ROR2, RORC, RPL10L, RPS6KA2, RPS6KA6, RRM2, RTEL1, RTKN, RUFY4, RUMY2, RUNDC3B, RUNX3, RXFP4, S100A11, S100A12, S100A2, S100A3, S100A7, S100A8, S100A9, S1PR1, S1PR4, SAA1, SAA2, SAA2-SAA4, SAA4, SACK1A, SACK1D, SACS, SAMD13, SAMD14, SAMD9L, SAMHD1, SAMSN1, SAPCD1, SASH3, SATB2, SAXO4, SBNO2, SCAP, SCARA3, SCD, SCG2, SCG5, SCGB2A1, SCGN, SCIMP, SCIN, SCN9A, SCNN1B, SCTR, SCUBE2, SCX, SDF2L1, SEC11C, SEC14L1, SEC14L2, SEC24A, SEC24D, SELE, SELENBP1, SELENOW, SELL, SELP, SELPLG, SEMA3B, SEMA3D, SEMA4A, SEMA4D, SEMA4G, SEMA5A, SEMA6A, SEMA7A, SERF1B, SERINC2, SERPINA1, SERPINA3, SERPINB3, SERPINB4, SERPINB5, SERPINB7, SERPINB8, SERPINB9, SERPINE1, SERPINF2, SERPING1, SERPINI1, SESTD1, SETD9, SFMBT2, SFRP1, SFRP2, SFXN4, SGIP1, SGK2, SGMS1, SGO1, SGSM1, SH2B2, SH2D1A, SH2D2A, SH2D3C, SH2D6, SH2D7, SH3BGRL2, SH3BP5, SH3RF3, SHCBP1, SHD, SHH, SHROOM1, SHROOM2, SI, SIAE, SIGLEC10, SIGLEC14, SIGLEC5, SIGLEC7, SIGLEC9, SIRPA, SIRPB1, SIRPB2, SIRPG, SIRT6, SKIL, SLA, SLAMF1, SLAMF6, SLAMF7, SLAMF8, SLC11A1, SLC13A2, SLC16A1, SLC16A14, SLC16A3, SLC16A5, SLC16A9, SLC17A4, SLC18A1, SLC19A3, SLC1A3, SLC1A4, SLC20A2, SLC22A23, SLC22A4, SLC22A5, SLC23A3, SLC25A23, SLC25A27, SLC25A34, SLC25A37, SLC25A48, SLC26A2, SLC26A3, SLC26A4, SLC26A6, SLC27A4, SLC28A3, SLC29A4, SLC2A10, SLC2A3, SLC2A5, SLC2A6, SLC30A10, SLC30A4, SLC35G1, SLC36A1, SLC37A1, SLC37A2, SLC38A11, SLC38A5, SLC39A5, SLC3A1, SLC40A1, SLC41A1, SLC44A3, SLC46A1, SLC4A11, SLC4A4, SLC51A, SLC51B, SLC5A1, SLC60A1, SLC67A1, SLC6A14, SLC6A19, SLC6A20, SLC6A6, SLC6A7, SLC7A1, SLC7A11, SLC7A4, SLC7A5, SLC9A2, SLC9A7, SLC9B2, SLCO1B3, SLCO4A1, SLFN5, SLPI, SMIM22, SMOX, SMPDL3B, SNAI1, SNCAIP, SNORC, SNPH, SNX10, SNX20, SNX30, SNX32, SOCS1, SOCS3, SOD2, SORBS3, SORD, SOSTDC1, SOWAHA, SOX10, SOX18, SP140, SP6, SPACA4, SPAG4, SPARC, SPCS3, SPDEF, SPHK1, SPI1, SPIB, SPINK4, SPINT1, SPIRE2, SPMIP4, SPMIP6, SPNS2, SPOCD1, SPOCK2, SPON1, SPON2, SPP1, SPR, SPRR1A, SPRR1B, SPRR2A, SPRR3, SQLE, SRCIN1, SRD5A3, SRGN, SRI, SRPX2, SSH3, SSR1, SSR3, SSR4, SST, SSTR1, ST3GAL1, ST3GAL2, ST3GAL5, ST6GAL2, ST6GALNAC2, ST6GALNAC6, ST8SIA4, STAB1, STAP2, STARD10, STARD4, STAT1, STAT3, STAT4, STC1, STEAP4, STIMATE, STING1, STMN3, STMND1, STOM, STRADB, STRIP2, STS, STUM, STX11, SUCLG1, SUCLG2, SUCNR1, SUGCT, SULF1, SULT1A1, SULT1A2, SULT1A3, SYBU, SYNE2, SYP, SYT11, SYT13, SYT17, SYT7, SYT8, SYTL2, SYTL3, TACC2, TACSTD2, TAFA5, TAGAP, TAP1, TAP2, TAS1R3, TBX10, TBX21, TBXAS1, TC2N, TCEA3, TCN1, TDO2, TDP2, TEAD4, TEF, TEK, TENM4, TENT5C, TESC, TESK2, TEX11, TFCP2L1, TFEC, TG, TGFB2, TGFBI, TGM2, THBD, THEMIS2, THRB, THSD4, THY1, TIE1, TIFA, TIFAB, TIGIT, TIMP1, TINAG, TINAGL1, TIPE3, TLCD4, TLDC2, TLE2, TLE6, TLN2, TLR1, TLR2, TLR8, TM4SF1, TM4SF18, TM4SF5, TM6SF2, TMC4, TMC5, TMCC3, TMED6, TMEM100, TMEM106A, TMEM108, TMEM132A, TMEM141, TMEM156, TMEM158, TMEM163, TMEM165, TMEM171, TMEM178A, TMEM212, TMEM220, TMEM236, TMEM238, TMEM253, TMEM255B, TMEM38A, TMEM38B, TMEM52, TMEM63C, TMEM71, TMEM72, TMEM82, TMEM92, TMEM98, TMIGD1, TMPRSS13, TMPRSS3, TMPRSS4, TMT1B, TMTC1, TNC, TNF, TNFAIP2, TNFAIP6, TNFAIP8, TNFRSF10C, TNFRSF12A, TNFRSF17, TNFRSF18, TNFRSF1B, TNFRSF4, TNFRSF6B, TNFRSF9, TNFSF13, TNFSF13B, TNFSF15, TNFSF8, TNFSF9, TNIP3, TNNC1, TNNC2, TOGARAM2, TPH1, TPK1, TPM4, TPPP3, TPRG1L, TPSG1, TPST2, TRABD2A, TRAF1, TRAFD1, TRAM2, TRAPPC6A, TREH, TREM1, TREML2, TRIB2, TRIB3, TRIL, TRIM15, TRIM22, TRIM29, TRIM3, TRIM36, TRIM40, TRIM69, TRPM4, TRPM5, TRPM6, TRPV1, TSEN2, TSHR, TSPAN18, TSPAN7, TSPO2, TST, TSTD1, TTC9, TTLL6, TTR, TTYH3, TUBAL3, TUBB3, TWIST1, TXNDC15, TXNDC5, TXNIP, TYMP, TYRP1, UBASH3B, UBD, UBE2L6, UBTD1, UCN3, UCP2, UGDH, UGT1A1, UGT1A10, UGT1A8, UGT2A3, UGT2B7, UHRF1, UNC13D, UNC5CL, USH1C, USP18, USP30, VAMP5, VANGL2, VASN, VCAM1, VDR, VEGFC, VIL1, VILL, VIPR1, VLDLR, VMO1, VNN1, VNN2, VSIG1, VSIG10, VSIG2, VSNL1, VSTM1, VSTM2A, VWA1, VWA5B2, VWF, WARS1, WAS, WFDC2, WIPF1, WNK2, WNK4, WNT5A, WSCD1, XBP1, XDH, XK, XKR9, YBX2, YJEFN3, YPEL2, ZACN, ZBED2, ZBP1, ZBTB32, ZBTB48, ZBTB7C, ZC2HC1C, ZC3H12A, ZDHHC11, ZDHHC23, ZG16, ZG16B, ZGLP1, ZNF219, ZNF281, ZNF334, ZNF350, ZNF385D, ZNF404, ZNF415, ZNF525, ZNF57, ZNF575, ZNF577, ZNF608, ZNF613, ZNF662, ZNF69, ZNF703, ZNF704, ZNF711, ZNF793, ZNF814, ZNF844, ZNF90, ZNF91, ZNRF3, ZSWIM5
Column: 41467_2018_7841_MOESM4_ESM.xlsx-RISK_UC_DE_GSEA-RISK_2216_differentially_expressed_genes_between_UC_and_Ctl
Caption: We defined a core rectal UC gene expression signature composed of 5296 genes (Fig. **1**)  Supplementary Data 1

Paper: PMC6318335 (part 2 of 4)
